Paper: PMC8261504 (part 95 of 183)
Source: Rummagene, which extracts columns of genes from supplementary tables. Genes are given as human symbols even where the study used another organism, and not in the table's order.

Column: ADVS-8-2101458-s006.xlsx-S_Table_8_1_TCGA-Unnamed_52
Caption: Supporting Table 8.1  Click here for additional data file
Genes (2087): AARSD1, ABAT, ABCA1, ABCA6, ABCB10, ABCB4, ABCB6, ABCB7, ABCC1, ABCC10, ABCC5, ABCC8, ABHD2, ABHD5, ABI3BP, ABLIM1, ABR, ACADL, ACADVL, ACAP1, ACAT1, ACER3, ACKR1, ACOT13, ACOT7, ACSM2A, ACSS1, ACTN2, ACTN3, ACTR3, ACVR2A, ADA, ADAM10, ADAM12, ADAM19, ADAMTS3, ADAMTS4, ADCY1, ADCY8, ADD1, ADGRG1, ADGRG6, ADGRL2, ADH1B, ADIRF, ADORA1, ADRA2B, AEN, AFMID, AFP, AGFG1, AGPAT3, AGPAT4, AGR2, AHCY, AHR, AK4, AKIP1, AKR1B1, AKR1C3, AKT1, AKT1S1, AKT2, ALAD, ALB, ALCAM, ALDH1A3, ALDH6A1, ALPP, ANGPT1, ANGPT2, ANGPTL4, ANK3, ANKH, ANKK1, ANLN, ANP32A, ANP32E, ANXA1, ANXA2, ANXA3, ANXA4, AP1S2, AP2B1, AP4E1, AP5S1, APC, APEX1, API5, APLN, APLP2, APOBEC3A, APOBEC3B, APOC1, APOC3, APOC4, APOM, AQP8, ARAF, ARF3, ARF6, ARG1, ARG2, ARHGAP1, ARHGAP17, ARHGAP29, ARHGAP35, ARHGAP42, ARHGEF10L, ARHGEF15, ARHGEF2, ARHGEF4, ARID4A, ARID5A, ARL6IP5, ARNT2, ARPC1A, ARPC1B, ARPC2, ARPP19, ARRB1, ARRB2, ARRDC4, ARSJ, AS3MT, ASB6, ASPM, ASPN, ASS1, ASTN2, ASXL1, ATAD2, ATF1, ATF2, ATF3, ATF5, ATF7IP2, ATIC, ATOX1, ATP13A3, ATP1B1, ATP5F1A, ATP5F1C, ATP5F1D, ATP5IF1, ATP5MC3, ATP5MG, ATP6AP1, ATP6V0E1, ATP6V1A, ATP6V1D, ATP6V1F, ATP6V1G1, ATP7B, ATRAID, ATXN1, ATXN10, AURKA, AURKB, AVP, AZGP1, AZIN1, B3GALNT1, B4GALT6, BAD, BAG4, BAP1, BARD1, BASP1, BAZ2B, BBOX1, BCAR3, BCAT1, BCL2, BCL2L11, BCL2L2, BCLAF1, BDNF, BEND6, BFAR, BGLAP, BHLHE40, BHLHE41, BIN1, BIRC5, BIVM, BLCAP, BLOC1S1, BLTP2, BLZF1, BMAL2, BMF, BMI1, BMP2, BMPR1B, BMX, BNC2, BPI, BPTF, BRMS1L, BST2, BTC, BTK, BTN2A2, BTNL8, BTNL9, BUB1, BUB3, BYSL, C14orf132, C19orf47, C1GALT1, C1QL1, C1QTNF1, C1QTNF6, C3, C4A, C4BPA, C5orf63, C6, C6orf89, C9orf40, CA12, CA2, CA3, CA5A, CA6, CAB39, CACHD1, CACNA1A, CACNA1C, CACNA1H, CACNA1S, CAD, CADM1, CADM3, CALB1, CALCRL, CALD1, CALM2, CALR, CAMK1D, CAMK2A, CAMK2D, CAMK2G, CAND1, CAPN1, CAPN3, CAPN6, CAPZA2, CARD10, CARD9, CASP1, CASP2, CASP3, CASP4, CASP7, CASP8, CASP9, CASR, CAT, CAVIN2, CBR1, CBX6, CCDC125, CCDC152, CCDC198, CCDC80, CCDC85A, CCDC86, CCL14, CCL19, CCL21, CCL26, CCL5, CCN1, CCN2, CCNA2, CCNB1, CCNB2, CCND1, CCND2, CCND3, CCNG2, CCPG1, CCR6, CCR7, CCRL2, CCT2, CCT6A, CCT7, CD151, CD180, CD226, CD24, CD320, CD38, CD4, CD40LG, CD44, CD47, CD55, CD6, CD68, CD7, CD74, CD9, CD93, CDC25A, CDC37, CDC45, CDC5L, CDC6, CDCA3, CDH11, CDH2, CDH6, CDK1, CDK16, CDK2, CDK2AP2, CDK4, CDK5R1, CDK5RAP2, CDK7, CDK8, CDK9, CDKN1A, CDKN1C, CDKN2A, CDV3, CEBPA, CEBPB, CEBPD, CEBPG, CEL, CELF2, CELSR1, CELSR2, CEMIP, CEMIP2, CENPA, CENPB, CENPH, CENPM, CENPO, CENPQ, CEP15, CEP192, CEP250, CEP44, CFD, CFLAR, CGN, CH25H, CHCHD1, CHN1, CHP2, CHRM1, CHST2, CHST7, CHUK, CIDEA, CIDEC, CIRSR, CITED2, CITED4, CKAP2L, CKMT2, CLCA1, CLCA2, CLCN3, CLEC11A, CLEC17A, CLGN, CLIC4, CLINT1, CLK1, CLK4, CLN5, CLPS, CLSPN, CLSTN3, CLU, CLYBL, CNOT4, CNOT9, CNRIP1, CNTN3, CNTN6, COCH, COL13A1, COL15A1, COL16A1, COL18A1, COL1A1, COL1A2, COL2A1, COL3A1, COL6A1, COL6A3, COL6A5, COL8A2, COMP, COMT, COX7A2, COX7A2L, COX7C, CP, CPSF4, CPT1B, CPT1C, CRABP2, CREB1, CREB3L2, CREB5, CREG1, CREM, CRK, CRY2, CRYAB, CSE1L, CSF1, CSF2RB, CSK, CSN2, CSN3, CSNK1D, CSNK2A1, CSNK2A2, CSNK2B, CSPG5, CSRNP2, CST1, CST7, CTBP2, CTDSP2, CTNNB1, CTPS1, CTSB, CTSC, CTSE, CTSG, CTSH, CTSK, CTSS, CTTN, CUEDC1, CUL1, CUX2, CXCL1, CXCL10, CXCL12, CXCL2, CXCL6, CXCL8, CYB5A, CYBA, CYBRD1, CYCS, CYFIP2, CYP21A2, CYP26B1, CYP2S1, CYP2U1, CYP4A11, CYP4B1, DAB1, DAB2IP, DACT3, DAD1, DAP3, DAPK2, DAXX, DBI, DCAF5, DCN, DDR1, DDR2, DDX19A, DDX20, DDX27, DDX4, DDX46, DDX50, DDX60, DEF6, DEFA5, DEFB105B, DEGS2, DENND2B, DENND2D, DEPDC5, DGKE, DGKZ, DHFR, DHRS1, DHRS7C, DHX9, DIO1, DKK2, DLG1, DLGAP1, DLGAP5, DLK1, DLX4, DNAAF10, DNAJB12, DNM1, DNM2, DNM3, DOLK, DPF3, DPM2, DPT, DPYSL3, DRAM1, DRC8, DRD5, DSCC1, DST, DTD1, DTNA, DTYMK, DUOX1, DUOX2, DUSP1, DUSP10, DUSP4, DUSP8, DUT, DYNC1I1, DYNC1I2, DYNLL1, DYNLT3, DYRK4, DZIP1, E2F3, EBF1, ECI2, ECM1, ECM2, ECSIT, ECT2, EDIL3, EDN1, EDN3, EDNRB, EEF1B2, EEF1G, EEF2, EEF2K, EFNA1, EFNA5, EFS, EGLN3, EGR4, EHBP1L1, EHMT1, EID3, EIF2AK1, EIF3B, EIF3G, EIF4E2, EIF4EBP2, EIF4G1, EIF5B, ELAPOR1, ELAVL3, ELAVL4, ELF1, ELK1, ELOB, ELSPBP1, EMB, ENAH, ENC1, ENDOD1, ENO1, ENO2, ENPP2, ENSA, ENTPD1, ENTPD5, ENTPD6, ENTPD8, EOMES, EP300, EPAS1, EPB41L2, EPB41L4B, EPCAM, EPCIP, EPHA7, EPHB2, EPHB3, EPHB4, EPHB6, EPOR, EPRS1, ERBB3, ERCC5, ERCC6L, ERICH3, ERO1A, ERO1B, ERRFI1, ESRP2, ETHE1, ETS1, ETS2, EVC, EVI2A, EVI5, EXOSC2, EXOSC5, EXT1, EYA3, EZH2, F11R, F12, F2R, F2RL2, F9, FA2H, FAAH, FABP7, FADD, FADS1, FADS2, FAM120A, FAM13A, FAM171A1, FAM171B, FAM193A, FAM221A, FAM234A, FAM3C, FAM90A1, FANCA, FANCI, FAR1, FAS, FASLG, FBLN2, FBN2, FBP2, FBRS, FBXL5, FBXO5, FCGR2B, FCMR, FDFT1, FDPS, FDXACB1, FDXR, FEM1B, FEN1, FERMT2, FEZ1, FGD3, FGF18, FGF19, FGF2, FGF8, FGFR1, FGFR2, FGFR3, FGR, FH, FHL1, FIBIN, FKBP11, FKBP4, FKBP5, FKBP9, FLNB, FLNC, FLOT1, FN3KRP, FOS, FOSL1, FOXA1, FOXC1, FOXK2, FOXN1, FOXO1, FOXO3, FOXO4, FOXP1, FPGT, FPR3, FREM2, FRMD4A, FRMD4B, FRYL, FRZB, FSIP1, FSTL1, FSTL3, FXYD2, FYB1, FZD1, FZD2, FZD6, FZR1, G0S2, G3BP1, G6PD, GAB1, GABARAP, GABARAPL1, GABBR1, GABRA5, GABRB3, GADD45A, GADD45B, GAK, GALNT11, GALNT15, GALR2, GALT, GART, GAS1, GAS2L3, GATA6, GATM, GBA1, GBP1, GBP2, GCAT, GCGR, GCH1, GCLM, GCN1, GDI1, GDPD2, GEMIN6, GFI1, GFUS, GGCX, GH1, GJD2, GLCCI1, GLG1, GLIPR2, GLRB, GLRX3, GLS, GLT8D2, GLTP, GNAI1, GNAI2, GNAI3, GNAO1, GNAS, GNAZ, GNB2, GNB3, GNE, GNG8, GNGT1, GNGT2, GNLY, GNRHR, GNS, GOLGA8A, GOPC, GOSR1, GOT1L1, GOT2, GPC1, GPC4, GPD2, GPR12, GPR171, GPR176, GPR180, GPR183, GPR19, GPR35, GPR65, GPR87, GPRASP1, GPSM2, GPSM3, GPX2, GRAMD2B, GRB2, GRB7, GRHL1, GRHPR, GRIA3, GRIN2D, GRM8, GSC, GSR, GSTA4, GSTM5, GSTZ1, GSX1, GTF2A2, GTF2B, GTF2H3, GUCY1A2, GUCY1B1, GYPC, GZMB, H2AB1, H2AC14, H2AC18, H2AC19, H2AX, H2AZ2, H2BC17, H2BC18, H3-3B, H3C13, H4C15, H4C4, HADHA, HBP1, HCAR3, HDAC8, HELLS, HERC1, HEXA, HGSNAT, HIC2, HILPDA, HINT1, HJURP, HLA-DMA, HLA-DOB, HLA-DQA2, HLA-DQB1, HLA-DRB1, HLCS, HLF, HLTF, HMGA1, HMGB1, HMGCS1, HMGCS2, HMGN2, HMHB1, HMMR, HMOX1, HNRNPA2B1, HNRNPU, HOOK2, HOPX, HOXA9, HOXB1, HOXB3, HPD, HPGDS, HRAS, HSD11B1, HSD17B8, HSDL2, HSPA1A, HSPA4L, HSPB1, HUS1, HYI, ICAM1, ICE2, ICMT, ID1, ID2, IDH3A, IER2, IFI16, IFI27, IFI44, IFIT1, IFIT3, IFITM1, IFITM2, IFNA16, IFNA6, IFNA8, IFNAR2, IFTAP, IGF1, IGF1R, IGF2BP3, IGFBP2, IGFBP4, IGFBP6, IGLL1, IHH, IKBKB, IKBKG, IKZF1, IL10RA, IL12RB1, IL13RA1, IL18, IL18R1, IL1A, IL1B, IL1R1, IL27RA, IL2RG, IL33R, IL4, IL5RA, IL6R, IL6ST, IMPA1, INCENP, INHBA, INKA2, INPP5B, INPP5D, INSIG1, INSL6, INSR, IP6K1, IQGAP2, IRAK2, IREB2, IRF2, IRF8, IRF9, IRS1, ISG20, ITGA11, ITGAE, ITGAM, ITGB1, ITGB4, ITM2A, ITM2B, ITPKA, ITPKB, ITSN1, JAG1, JCHAIN, JMY, JUN, JUNB, JUND, JUP, KALRN, KANK2, KANK3, KANSL1, KAZN, KCNC1, KCNG4, KCNH6, KCNH8, KCNJ11, KCNJ2, KCNJ5, KCNS2, KDELR2, KDM2A, KDM3A, KDM5C, KIAA0040, KIF11, KIF14, KIF20A, KIF23, KIF2C, KIF3C, KIF5A, KIF5C, KIFC1, KIR2DL3, KIR3DL1, KLC1, KLC3, KLF1, KLF10, KLF2, KLF3, KLF4, KLF9, KLHDC10, KLHDC2, KLHL26, KLHL41, KLK7, KLRD1, KLRG1, KLRK1, KMT2A, KNDC1, KNTC1, KPNB1, KRAS, KRT14, KRT17, KRT18, KRT23, KRT5, KRT7, KRT83, KRT85, KRT86, KYNU, LACTB, LAMA5, LAMB2, LAMB4, LAMC1, LAMP2, LAMP3, LANCL1, LAPTM4A, LAPTM5, LARP6, LCK, LCP2, LDLR, LDLRAP1, LENG9, LEPROT, LGALS1, LGALS3, LGALS3BP, LGALS9, LGR5, LHB, LIF, LIFR, LIG1, LIG3, LILRB4, LINGO4, LIPC, LMNA, LMO4, LNPEP, LNX1, LOXL2, LPL, LPXN, LRAT, LRBA, LRFN5, LRP12, LRRN3, LSM4, LTA, LTB, LTB4R, LUM, LURAP1L, LY6E, LY86, LYPLAL1, LZTFL1, MAD1L1, MAD2L1, MADD, MAF, MAFB, MAGEA1, MAGEA6, MAGEB1, MAGEB2, MAGED4, MAGI1, MALL, MAN2A1, MAOB, MAP10, MAP2K2, MAP3K1, MAP3K12, MAP3K5, MAP4, MAPK1, MAPK12, MAPK3, MAPKAPK5, MAPT, MARCKS, MARF1, MARK2, MAST3, MATK, MBNL2, MCAM, MCF2, MCFD2, MCL1, MCM4, MCM5, MCM6, MDC1, ME1, MED1, MED19, MED20, MEF2A, MEIS2, MERTK, MET, METTL1, METTL3, MFAP3, MFAP5, MFGE8, MGST1, MGST3, MIA2, MICAL2, MICALL1, MIF, MIGA2, MKNK2, MLLT3, MLPH, MMD, MME, MMP11, MMP13, MMP25, MMP7, MMP9, MNAT1, MOAP1, MOSPD3, MPHOSPH6, MPO, MPZ, MPZL1, MRC1, MRPL45, MRPS10, MRPS30, MRS2, MRTO4, MS4A6A, MSANTD3, MSH2, MSH4, MSMO1, MT-ATP6, MT1HL1, MT1M, MT1X, MT2A, MTARC2, MTHFD2, MTIF2, MTM1, MTMR11, MTMR3, MUC1, MUC4, MUC5AC, MVD, MYB, MYBL2, MYBPC1, MYBPC2, MYBPH, MYC, MYCL, MYH10, MYH11, MYH9, MYL11, MYL12A, MYL4, MYO1E, MYO6, MYOD1, MYOF, NAA10, NAA38, NAMPT, NASP, NAT1, NAV3, NCAPD2, NCAPG2, NCAPH, NCBP2, NCK1, NCOR1, NDE1, NDRG1, NDRG4, NDUFA1, NDUFA3, NDUFA5, NDUFA9, NDUFS7, NDUFV2, NEK1, NEK2, NELFB, NELFCD, NEU1, NEUROG1, NEXMIF, NEXN, NF2, NFAT5, NFATC1, NFATC3, NFE2L1, NFIA, NFKB1, NFKB2, NFKBIA, NFKBIB, NFKBIE, NFYA, NHLH1, NHSL1, NIPA2, NIPSNAP3A, NISCH, NKIRAS1, NLRP2, NME1, NME3, NMT2, NOG, NOLC1, NOP53, NOP56, NOTCH1, NPAS1, NPC1, NPC2, NPM1, NPTX1, NPY2R, NR1I2, NR2F2, NR4A1, NR4A2, NR4A3, NR5A1, NRAS, NRBF2, NRBP2, NRG4, NRSN1, NT5DC2, NUB1, NUCB2, NUMA1, NUP133, NUP188, NUP205, NUP210, NUP43, NUP50, NUPR1, NUSAP1, NXT1, OAS1, OGFOD2, OMD, OR2T10, OR52A1, OSGIN1, OTP, OXCT2, P3H2, PADI3, PAFAH1B2, PAFAH1B3, PAFAH2, PAK1, PAK1IP1, PAK4, PAM, PAQR4, PAQR5, PARD3, PARM1, PARP2, PATJ, PAX2, PAX6, PAX8, PBK, PBX2, PBX3, PC, PCDHB11, PCGF3, PCLAF, PCNA, PCOLCE, PCOLCE2, PDCD2L, PDCD6IP, PDE10A, PDE11A, PDE1A, PDGFD, PDGFRA, PDIA6, PDK4, PDZRN4, PEA15, PECAM1, PEF1, PENK, PER1, PER3, PERP, PEX2, PFKFB4, PGAM1, PGLYRP2, PGM5, PGPEP1, PGRMC2, PHACTR1, PHACTR2, PHB1, PHETA2, PHF8, PHKA2, PHKG2, PHLDA1, PHLDA2, PHLPP1, PHLPP2, PHTF2, PIAS1, PIBF1, PIDD1, PIGH, PIK3AP1, PIK3C2G, PIK3CA, PIK3CG, PIK3R1, PIK3R3, PIK3R5, PIK3R6, PIM3, PIN1, PINK1, PIPOX, PKP3, PKP4, PLA2G12A, PLA2G3, PLA2G4A, PLAAT1, PLAAT3, PLAC8, PLAT, PLCB3, PLCG1, PLEKHG3, PLEKHO2, PLIN2, PLOD2, PLPP3, PLSCR1, PLTP, PLXDC1, PLXNA1, PLXNB3, PMAIP1, PMF1, PNISR, PNMA1, PNMT, POGK, POGZ, POLR1D, POLR2A, POLR2C, POLR2E, POLR2K, POLR2L, POLR2M, POLR3C, POLR3G, POM121, POSTN, POU2AF1, POU2F2, PPARGC1A, PPAT, PPIF, PPIL2, PPM1A, PPM1B, PPOX, PPP1CC, PPP1R11, PPP1R12B, PPP1R15A, PPP1R35, PPP2CA, PPP2CB, PPP2R1B, PPP2R3B, PPP2R5B, PPP2R5C, PPP2R5D, PPP3CA, PPWD1, PRAF2, PRDM12, PRDM16, PRDX4, PRDX6, PREB, PRIM1, PRKAA2, PRKACA, PRKACB, PRKAG1, PRKAR1A, PRKAR1B, PRKAR2B, PRKCA, PRKCB, PRKCG, PRKCI, PRKCQ, PRKDC, PRKG1, PRKX, PRLHR, PRMT1, PRMT5, PRNP, PROK2, PROS1, PRPS2, PRR4, PRR5, PRRC2A, PRRG1, PRTN3, PSAT1, PSG5, PSMA1, PSMA2, PSMA3, PSMA4, PSMA5, PSMB1, PSMB3, PSMB4, PSMB5, PSMC1, PSMC2, PSMC5, PSMC6, PSMD10, PSMD11, PSMD12, PSMD2, PSMD3, PSMD4, PSMD5, PSMD7, PSMD8, PSMD9, PSME1, PSME4, PSPH, PSTPIP2, PTCD2, PTEN, PTGDR2, PTGER4, PTGS2, PTHLH, PTK2B, PTMA, PTMS, PTPN13, PTPN4, PTPN5, PTPN6, PTPRK, PTPRO, PTPRR, PUDP, PUS7, PUS7L, PXK, PXMP2, PXYLP1, QDPR, QPCTL, QPRT, QSOX1, QTMAN, RAB12, RAB1A, RAB20, RAB31, RAB34, RAB5C, RAB6A, RAB7B, RAB9A, RABGAP1, RAC1, RAD23B, RAD50, RAD51AP1, RAD51B, RAF1, RALY, RAMP1, RAP1A, RAPGEF5, RAPGEFL1, RAPH1, RARB, RARRES1, RASGRP3, RASSF3, RASSF5, RASSF7, RAVER2, RBL1, RBM10, RBM26, RBMS1, RBP1, RBP7, RBPJ, RCBTB2, RCC1, RCC2, RDX, RECK, REL, RELA, RELN, RET, RETREG1, REV3L, RFC4, RFPL3, RFX7, RGN, RGS10, RGS2, RGS20, RGS5, RHOA, RHOBTB3, RHOD, RHOQ, RINT1, RMDN2, RMI1, RMND5A, RNF112, RNF125, RNF25, RNF41, RNF43, RNGTT, ROBO2, ROCK1, ROGDI, RORA, RPA2, RPL11, RPL15, RPL22, RPL23A, RPL3, RPL31, RPL36AL, RPL41, RPL5, RPL6, RPL7, RPN2, RPP30, RPS10, RPS13, RPS15, RPS18, RPS19BP1, RPS21, RPS26, RPS27A, RPS6, RPS6KA1, RPS6KA2, RPS6KA4, RPS6KB2, RPS7, RPS8, RRAS2, RRM1, RRM2, RSAD2, RSPO3, RSRP1, RTL6, RUNX1T1, RUNX2, RUNX3, RUVBL2, RWDD1, RXRB, RYK, S100A10, S100A6, SACM1L, SAFB2, SALL4, SAMHD1, SAMSN1, SAP30BP, SAPCD2, SASH3, SAT1, SATB1, SBF1, SCARB2, SCD, SCGB1A1, SCMH1, SCPEP1, SCUBE2, SCYL3, SDC1, SDC2, SDHB, SEC22A, SEC61B, SEC63, SEL1L, SELENOT, SELPLG, SEMA3D, SEMA4D, SEMA5A, SERF2, SERP1, SERPINB6, SERPINE1, SERPINE2, SERPINH1, SERTAD2, SETD7, SF3B3, SF3B5, SFN, SFRP1, SFTPA2, SFTPC, SFTPD, SGCD, SGK1, SGPL1, SGSH, SH2B3, SH2D5, SH3PXD2A, SHANK3, SHC1, SHMT1, SHROOM3, SI, SIGMAR1, SIRPA, SIRT3, SIX1, SKP2, SLA2, SLBP, SLC12A2, SLC16A1, SLC1A1, SLC1A5, SLC22A11, SLC22A23, SLC24A4, SLC25A22, SLC25A28, SLC25A37, SLC25A39, SLC25A46, SLC2A1, SLC2A4, SLC2A4RG, SLC2A7, SLC35B1, SLC35F3, SLC35G2, SLC38A1, SLC38A4, SLC39A8, SLC44A4, SLC6A12, SLC6A15, SLC6A2, SLC6A20, SLC71A2, SLC75A1, SLC7A5, SLC7A6, SLC9A1, SLC9A3, SLCO4C1, SLCO6A1, SLIT1, SLPI, SMAD1, SMAD2, SMAD3, SMAD5, SMARCB1, SMARCC1, SMARCC2, SMARCD3, SMC1A, SMC2, SMC4, SMG8, SMG9, SMIM5, SMPD3, SMS, SMURF1, SNAI2, SNAPC2, SNCG, SNRPA, SNRPD2, SNTB1, SNX5, SNX6, SOCS1, SOCS2, SORD, SORL1, SOS1, SOWAHA, SOX18, SOX2, SOX4, SOX6, SPACA7, SPAG16, SPAG5, SPATA2L, SPDYA, SPG11, SPHK1, SPI1, SPINK2, SPINT2, SPMIP10, SPOCK1, SPON1, SPP1, SPRY1, SPSB3, SPTAN1, SQSTM1, SRGN, SRMS, SRSF1, SRXN1, SSB, SSR1, SSRP1, SSTR2, SSX2IP, ST13, ST3GAL4, ST3GAL5, ST6GALNAC2, ST8SIA3, ST8SIA4, STAC, STAG1, STARD6, STAT2, STAT4, STAT5B, STAU2, STC1, STC2, STK10, STK17A, STK17B, STK33, STK4, STMN3, STRAP, STRBP, STRN3, STX11, STX1B, STX7, SUB1, SULT1A4, SULT1C2, SULT2B1, SUMO2, SUN1, SUPT6H, SVEP1, SVIL, SYCP1, SYCP3, SYK, SYNCRIP, SYNE2, SYNPO, SYNPO2, SYT17, SYT2, SYT6, TAAR5, TAB2, TACC3, TAF11, TAF1C, TAF3, TAGLN2, TAGLN3, TALDO1, TANC2, TAP1, TAPBP, TAPT1, TARS2, TASP1, TATDN1, TBC1D10C, TBCD, TCEAL2, TCERG1, TCF7, TCF7L2, TCHHL1, TCL1B, TCN1, TCP1, TEAD2, TEC, TECR, TEFM, TELO2, TENM2, TERF2, TESPA1, TEX13B, TFAP2C, TFDP1, TFE3, TFEC, TFF1, TFPI2, TFRC, TGFB2, TGFBI, TGM2, TGOLN2, TH, THBS1, THBS4, THRA, THTPA, THY1, TIA1, TIAL1, TIE1, TIMM8A, TIMP1, TIMP2, TIMP3, TIPIN, TJP1, TK1, TKT, TLE3, TLN1, TLR1, TM2D2, TM4SF1, TMBIM1, TMBIM6, TMC6, TMCC3, TMCO1, TMED6, TMEM115, TMEM127, TMEM131, TMEM141, TMEM14C, TMEM150A, TMEM164, TMEM176A, TMEM176B, TMEM187, TMEM218, TMEM223, TMEM248, TMEM260, TMEM64, TMEM97, TMPRSS11A, TMPRSS3, TMSB4X, TMTC4, TNC, TNFAIP3, TNFRSF1A, TNFRSF1B, TNFRSF6B, TNIK, TNNT1, TNNT2, TNPO3, TNRC6A, TOMM70, TOP1, TOP2A, TOP2B, TOPBP1, TOR3A, TPBG, TPD52L1, TPK1, TPM2, TPM4, TPO, TPR, TPST2, TRAF1, TRAF5, TRAK1, TRANK1, TRAPPC6A, TREX1, TRIAP1, TRIB2, TRIM14, TRIM22, TRIM28, TRIM29, TRIM36, TRIM39, TRIM59, TRIM9, TRIP13, TRPC6, TSC22D1, TSC22D4, TSFM, TSPAN3, TSPYL5, TSR3, TTK, TTLL5, TTYH2, TUBA4A, TUBB, TUBB2B, TUBB3, TUBB8, TUSC1, TUT4, TWIST1, TXN, TXNDC12, TXNDC16, TXNIP, TXNL4B, TYR, UAP1, UBA52, UBE2C, UBE2E2, UBE2J1, UBE2N, UBE2S, UBE3A, UBE4B, UBP1, UBTF, UCHL1, UCK2, UCP2, UGCG, UGP2, UGT1A4, UGT1A6, UGT2A3, UGT2B17, UNC119B, UNG, UPP1, UQCRH, USF2, USO1, USP25, USP8, UTS2, VAMP2, VAT1, VAV2, VAX1, VCAM1, VCAN, VCL, VDR, VEGFA, VGLL4, VIM, VIPAS39, VPREB1, VPS13B, VTCN1, WASL, WDR77, WDR82, WDR90, WFS1, WNT11, WNT2, WNT4, WNT5A, WNT6, WWOX, XAF1, XK, XPNPEP1, XPO1, XRCC5, XRCC6, YAF2, YARS2, YBX3, YES1, YIPF5, YWHAE, YWHAQ, ZAP70, ZBTB11, ZBTB3, ZC3H4, ZC3H7B, ZC3HAV1, ZFHX3, ZFP36L1, ZFP36L2, ZFP82, ZFP91, ZFR, ZFTA, ZIC3, ZKSCAN3, ZKSCAN7, ZMAT4, ZMIZ1, ZNF239, ZNF286A, ZNF30, ZNF384, ZNF418, ZNF562, ZNF672, ZNF700, ZNF747, ZNF787, ZNF799, ZW10
